Paper: PMC12334636
Source: Rummagene, which extracts columns of genes from supplementary tables. Genes are given as human symbols even where the study used another organism, and not in the table's order.

Column: 41598_2025_Article_14274.nxml-Table_8-variable
Genes (7): AWAT2, CIB1, DCX, DGAT2L6, ENY2, OSTC, TMC8
